Paper: PMC12135548
Source: Rummagene, which extracts columns of genes from supplementary tables. Genes are given as human symbols even where the study used another organism, and not in the table's order.

Column: 13059_2025_3623_MOESM2_ESM.pdf-0-genes_per_iGnldeiavsidouna_Sl_core_Gleason_Score
Genes (27): EPHX2, GPNMB, FNDC1, VCAN, FCGR3A, THBS1, GNB4, COL11A1, MATN3, NOX4, CDKN2B, INHBA, SFRP4, FAP, GRM5, JPH4, COL23A1, ZPLD1, COL10A1, MSR1, PEMT, ASPN, SMC4, CSGALNACT2, ITGBL1, OLR1, CARD18

Column: 13059_2025_3623_MOESM2_ESM.pdf-0-Gleason_Score_Gleason_Score
Genes (31): CTHRC1, ZPLD1, CSGALNACT2, OLR1, THBS2, THBS1, CYP4F2, STMN2, GRM5, EPHX2, RNF185, SFRP4, PEMT, GNB4, SMC4, FAP, NALCN, GPR34, COL11A1, ITGBL1, MATN3, COL10A1, COL23A1, TLR7, CARD18, MSR1, INHBA, NOX4, FCGR3A, GPNMB, FNDC1

Column: 13059_2025_3623_MOESM2_ESM.pdf-1-Gleason_Score_Gleason_Score
Genes (25): THBS1, OLR1, GPNMB, COL23A1, NOX4, COL10A1, STMN2, ITGBL1, SMC4, CDKN2B, SFRP4, GRM5, GNB4, MSR1, ASPN, CARD18, VCAN, GPR34, ZPLD1, COL11A1, FNDC1, TLR7, FCGR3A, MATN3, CSGALNACT2

Column: 13059_2025_3623_MOESM6_ESM.xlsx-Table_S10-Genes
Genes (34): COL3A1, SFTPA2, SCUBE3, PCOLCE2, JCHAIN, ATP8B4, WFDC3, RNF157, MT1B, NR2F2, IL1B, COL9A1, ACAN, CYP4X1, MIA, ITGA10, PSCA, OXT, MMP3, SPARC, HSPA1A, COXFA4L2, HSPA1B, FUS, CCND2, SPON2, WFDC2, CRISPLD1, CHAD, COL1A1, COL11A2, CLMP, PI15, COL1A2

Column: 13059_2025_3623_MOESM7_ESM.xlsx-discovery_LPC_nonimmumeStroma-receptor
Genes (23): ITGB7, ITGA4, EGFR, ITGB6, CD44, ITGA5, TNFRSF11B, RPSA, ITGA9, TFRC, NCSTN, ITGB8, ITGA3, SDC1, DDR1, ITGB5, MAG, ITGAV, SDC2, ITGB1, ITGA8, IGF2R, ITGA2

Column: 13059_2025_3623_MOESM7_ESM.xlsx-discovery_mHNPC_nonimmumeStroma-ligand
Genes (9): GREM1, COMP, THBS2, THBS4, IL11, CXCL14, INHBA, THBS1, SFRP2

Column: 13059_2025_3623_MOESM7_ESM.xlsx-discovery_mHNPC_nonimmumeStroma-receptor
Genes (29): KDR, IL11RA, ITGB1, CD47, IL6ST, ITGAV, CDH1, LRP1, ITGA3, ACVR2B, ACVRL1, CD36, FKBP1B, ACVR1C, LRP5, SDC1, ACVR1B, ACVR2A, TGFBR3, ACVR1, BAMBI, ITGAM, FLT1, CXCR4, BMPR1A, ENG, ITGA5, TNFRSF11B, ITGA4

Column: 13059_2025_3623_MOESM7_ESM.xlsx-validation_LPC_nonimmumeStroma-receptor
Genes (23): FGFR4, ITGB1, PIK3CB, LRP2, LRP1, ITGAV, LRP5, ITGA3, IL11RA, ITGA4, TNFRSF11B, ITGA2B, EGFR, FGFR3, FGFR1, CD47, IL6ST, CD36, SDC1, FGFR2, ITGB3, ITGAM, CALCR

Column: 13059_2025_3623_MOESM7_ESM.xlsx-validation_mHNPC_nonimmumeStrom-ligand
Genes (6): COMP, DKK2, SFRP2, FN1, SPP1, INHBA

Column: 13059_2025_3623_MOESM7_ESM.xlsx-validation_mHNPC_nonimmumeStrom-receptor
Genes (41): DDR1, ITGA8, ACVR2B, ACVR1, CD47, TGFBR3, BAMBI, ITGA2, ACVR1C, ITGA4, BMPR1A, IGF2R, SDC2, ITGB1, CD44, MAG, NCSTN, RPSA, ACVR1B, ITGA2B, TSHR, ITGA9, ITGA5, ENG, CD36, ITGA3, ITGB6, TFRC, ACVR2A, TNFRSF11B, ITGB3, ITGB8, CDH1, EGFR, LRP6, ITGB5, SDC1, ITGAV, ITGB7, ACVRL1, DCC

Column: 13059_2025_3623_MOESM7_ESM.xlsx-discovery_LPC_whole_stroma-receptor
Genes (24): MAG, ITGB6, ITGA9, SDC1, CD44, RPSA, EGFR, ITGB7, SDC2, ITGA3, ITGB3, IGF2R, TFRC, ITGA5, ITGA2, ITGB5, ITGB8, TNFRSF11B, ITGA8, ITGAV, ITGB1, DDR1, ITGA4, NCSTN

Column: 13059_2025_3623_MOESM7_ESM.xlsx-discovery_mHNPC_whole_stroma-ligand
Genes (11): GREM1, THBS4, SFRP2, IL1A, GPNMB, THBS1, INHBA, CXCL14, THBS2, COMP, IL11

Column: 13059_2025_3623_MOESM7_ESM.xlsx-discovery_mHNPC_whole_stroma-receptor
Genes (33): BAMBI, KDR, TGFBR3, CD36, IL11RA, TNFRSF11B, ACVR2A, ITGB1, IL6ST, CDH1, SDC1, CD47, ITGA5, ITGB3, IL1R1, ACVR1C, FLT1, ITGA3, CXCR4, ACVR1, ACVR1B, LRP1, FKBP1B, LRP5, ACVRL1, ITGAV, IL1RAP, ENG, ITGAM, ACVR2B, EGFR, ITGA4, BMPR1A

Column: 13059_2025_3623_MOESM7_ESM.xlsx-validation_LPC_whole_stroma-ligand
Genes (5): IL11, CXCL14, FGF18, GPNMB, THBS1

Column: 13059_2025_3623_MOESM7_ESM.xlsx-validation_LPC_whole_stroma-receptor
Genes (24): ITGAM, CALCR, ITGA3, ITGA4, FGFR3, FGFR4, EGFR, LRP2, CD36, ITGAV, CD47, CXCR4, ITGB1, LRP5, LRP1, FGFR2, ITGA2B, IL6ST, FGFR1, PIK3CB, SDC1, TNFRSF11B, ITGB3, IL11RA

Column: 13059_2025_3623_MOESM7_ESM.xlsx-validation_mHNPC_whole_stroma-ligand
Genes (7): THBS2, SPP1, DKK2, FN1, COMP, INHBA, SFRP2

Column: 13059_2025_3623_MOESM7_ESM.xlsx-validation_mHNPC_whole_stroma-receptor
Genes (42): CD47, ITGAV, ITGA5, ACVR1B, ITGB1, NCSTN, ITGA2, LRP1, CDH1, ITGB8, DCC, ACVRL1, CD36, ACVR2A, CD44, BAMBI, ACVR1, ITGA3, MAG, RPSA, TFRC, LRP6, TGFBR3, TNFRSF11B, SDC1, DDR1, ITGA8, ITGB7, BMPR1A, TSHR, IGF2R, ITGB6, ITGA4, ACVR2B, ENG, EGFR, ITGA9, ITGB3, ACVR1C, ITGB5, SDC2, ITGA2B

Column: 13059_2025_3623_MOESM8_ESM.xlsx-sc_Discovery_Bulk_Discovery-Unnamed_0; 13059_2025_3623_MOESM8_ESM.xlsx-sc_Validation_Bulk_Discovery-Unnamed_0
Genes (15): DUX4, ASCL1, SHOX2, ETV1, SOX11, HMX1, SPZ1, PAX7, LTF, DMRTC2, PRDM9, LHX2, DMRT1, TBX22, MYT1

Column: 13059_2025_3623_MOESM8_ESM.xlsx-sc_Discovery_Bulk_Validation-Unnamed_0; 13059_2025_3623_MOESM8_ESM.xlsx-sc_Validation_Bulk_Validation-Unnamed_0
Genes (15): TCF24, SOHLH2, HMX2, TBX4, ZFP57, ASCL3, SOX11, HAND1, NKX2-1, ZNF556, HMX1, NKX2-5, ZIC3, FOXI1, FOXB2
